Paper: PMC4136714
Source: Rummagene, which extracts columns of genes from supplementary tables. Genes are given as human symbols even where the study used another organism, and not in the table's order.

Column: jm5006176.nxml--PTP
Caption: Lyp, SHP1, PTPH1, HePTP, STEP, and PEZ, the dual specificity phosphatase VHR, VHZ, MKP5, CDC1**4**  Selectivity of 11a-1 against a Panel of PTPsVHRPTPμSTEPPEZPTPσUBLCP1laforinCDC14APTPεPTPα
Genes (6): ACP1, DUSP10, DUSP23, PTPN1, PTPN11, PTPN3

Column: jm5006176.nxml--PTP_1
Caption: Lyp, SHP1, PTPH1, HePTP, STEP, and PEZ, the dual specificity phosphatase VHR, VHZ, MKP5, CDC1**4**  Selectivity of 11a-1 against a Panel of PTPsVHRPTPμSTEPPEZPTPσUBLCP1laforinCDC14APTPεPTPα
Genes (6): CDC14A, DUSP3, EPM2A, PTPN14, PTPN5, UBLCP1
